Source: Rummagene, which extracts columns of genes from supplementary tables. Genes are given as human symbols even where the study used another organism, and not in the table's order.

Genes (6): DNMT1 TET3 TET2 GAPDH POU5F1 TET1
Column: 10020_2025_1143_MOESM1_ESM.xlsx-Sheet1-gene

Paper: PMC11905524
